Source: Rummagene, which extracts columns of genes from supplementary tables. Genes are given as human symbols even where the study used another organism, and not in the table's order.

Genes (6): BAG6, C6orf47, CLIC1, GPANK1, PRB3, WHR1
Column: zr-45-429-S1.pdf-4-Unnamed_0

Paper: PMC11017089
